Paper: PMC2709661 (part 1 of 3)
Source: Rummagene, which extracts columns of genes from supplementary tables. Genes are given as human symbols even where the study used another organism, and not in the table's order.

Column: 1471-2164-10-252-S8.xls-Sheet1-TABLE_S8_Cytokine_-independent_genes_modulated_by_T_cruzi_infection_of_HMVEC
Caption: as displayed (Figure 2B, Bottom-Top; (see Additional files 7: Tables S7 and Additional files **8**)  Additional file 8Table S8 – 'Cytokine'-independent genes modulated by T. cruzi infection of HMVEC. Gene expression changes occurring in human microvascular endothelial cells 24 hours after infection with T. cruzi, after removal of genes induced by soluble factors through the use of transwells, as described in methods. The data shown corresponds to probes for transcripts showing an intensity increase or reduction of 2-fold or greater (p < 0.01) with respect to their matched controls according to the analysis with Rosetta Resolver Biosoftware 7.0  Click here for file
Genes (1260): CDK6, NUCKS1, NAV1, SLC1A1, EML3, TAF1, EIF4B, KCTD12, HOMER3, ENC1, NOX4, TGFB2, UGGT1, SPDL1, RNGTT, LTA4H, CBY1, MYT1, INHBB, RAB33B, RWDD2B, NINJ1, AHNAK, ZFYVE21, ARHGEF10, ACER3, ETV6, SLC16A3, PAXIP1, IGFBP6, SLC67A1, RNF144B, SEMA3G, RPRD2, ACP3, MAP2K2, BCL2L1, PLEC, FAN1, DUSP18, RCC1L, DERL1, TULP4, NAB1, ATF6, KLHL24, RAB3C, M6PR, CYBRD1, NDUFA9, ADCY9, DOCK7, ADGRA2, RGL2, FGFR1, MSI2, TLE1, TTK, AQP2, LGALS8, TMEM107, PSMA2, FBXL22, HNRNPD, CCL5, EGLN1, TRIB2, NUDT16, KRT19, GPSM1, TSPAN16, ABLIM1, UXS1, TPP2, NRP1, BLTP2, CAMK2D, ARHGEF7, TROAP, PHLDB2, PLXNB2, YY1, ARRB1, RAB2A, CYB561, FKBP14, DDC, KIAA1217, GCLM, P4HA3, ADAMTS6, TRPM6, OIP5, MED12, INSR, CTPS2, DDX20, TSPAN6, DMRTC1, BCORL1, IMPDH2, TNS1, SPPL2A, PDGFRA, NSMCE1, TMEM9B, PRND, HMGB3, HAS2, NQO1, SMARCA4, CDC42EP3, INO80C, TMEM171, FAIM2, DUSP7, KLF7, KLHL42, F2RL1, DDX6, L3MBTL3, HEXD, RILP, TMEM80, IL17RB, UBL3, CSNK1A1, UBE4B, SPTBN1, GOLGA1, ADA2, NAP1L5, NRP2, ZNF326, CERKL, C3orf52, CD109, SWI5, RITA1, ATP2A2, GALNT11, PDLIM7, CSNK1G3, TMTC4, RFC3, TSC2, TM6SF1, SOX4, KCTD20, ERBIN, TAF15, ARSD, GABRB3, PLAGL1, SLC9D1, GJC1, FAM194C, LRRC8A, MPHOSPH9, POLR2L, NFIA, MBNL2, PRR11, UBE2G1, STEAP3, C1orf115, CNOT7, CYYR1, PPP1CB, LIFR, AQP1, RPS15A, HHLA1, SGSM2, TRAK1, SMAD7, UNK, PSEN1, CASP9, SERBP1, CENPE, ATG7, VASH1, MPPED1, CAMSAP1, FUT6, ABCA8, PTGFRN, RFC2, SYT11, RWDD4, FAM171A1, RECK, ASL, EFEMP1, AKR7A3, STAU2, KCTD7, AKTIP, PXMP2, CEMIP, MYO5B, MIB1, RAB29, ZNRD2, BMP2K, MCM7, NOL9, ST6GALNAC2, ATXN10, G3BP2, DOCK2, SMTN, SLC39A10, EIF2S3, GNAQ, NSD2, SPRING1, NCOR2, DBN1, KIAA1143, ACACB, CARNMT1, NEXN, PPP2R5C, CENPM, MOG, SNRPG, DLG1, TNFRSF10A, FBXO21, SLC35B4, PANX1, BIVM, SMCHD1, KLHL7, FLOT2, MOGS, PIEZO2, HOOK3, LGTN, C1S, FAM216A, TBL1X, CHEK1, H2AC13, PPP4R3B, ANAPC16, UBE2K, RPL35A, SERP1, ARHGAP35, CNTNAP1, CAB39, ASPM, PARN, KIAA1671, PALMD, KCNAB1, PLLP, EDEM1, RALGDS, MPHOSPH8, ARPC4, BAG1, CHRND, KDM5D, TCAIM, TRAPPC2, COL12A1, CCNG2, TMEM266, CPNE1, TSPAN31, KIAA0232, SLC13A2, FOXN3, NUP155, HAGH, MEGF6, SAR1B, NEURL1, MTMR3, VLDLR, RHEB, RBM25, IFT22, SLC71A1, C5orf24, FRG1, RPL22, POLH, TCTA, CD86, JAM3, SLC66A2, KDM4B, DACH1, NDE1, ELMOD2, PYCARD, RGS13, CCDC50, PLEKHA1, RCC1, TMEM259, ERI3, SHPK, CDK19, CALCOCO2, SLC25A36, ICAM3, BNIP2, TNFAIP3, SLC39A9, LAMA4, C17orf58, CTNNB1, GBA2, WNT6, SKP2, S1PR3, TBC1D2B, ANGPTL1, CDHR5, SULT1E1, ANKRD28, BMP4, DTNB, AKT3, ZBTB44, CENPW, PPP3CA, AGXT, ZFYVE1, MORC4, GINS2, CDCA3, SPATC1L, NUDCD1, CSGALNACT1, CSTPP1, POMGNT1, ERLEC1, CCND3, NUDT21, FERRY3, BNIP3L, KLHL9, DHRS7, RRM1, GTF2B, MAN1A2, MRPS16, BLOC1S3, NCOA1, PGAM5, MOSPD1, MMUT, HHIP, C18orf54, EVI5, COL13A1, SMC4, CD200, TMEM39B, TMEM42, ICMT, TCHP, THOP1, BUB1, ABI2, ISOC2, GIT2, SUV39H2, EXOSC2, L3HYPDH, KPNA1, AFF3, PAX3, PLGRKT, RPL35, GNB1L, CENPF, TRAK2, SQSTM1, MID1, ZNF521, PCYOX1, NEK4, SNAI2, TPM1, LFNG, MYO1B, RDX, AP1S1, PDCD6, CENPN, DPH2, MACO1, AGO2, TMEM106C, HDGFL3, FRMPD3, MRPL30, MAGEH1, RAB9A, FANCD2, DNAJA1, MYL6B, KBTBD2, SPHK1, ANTXR1, CCDC34, LRRC37A, POLK, RASA3, CCNY, TMEM41B, CD24, HADH, CCNDBP1, VCAN, RABGAP1L, CASP6, RGCC, KDM5B, CEP41, TTC3, SLC22A4, NBN, FGF2, PAEP, KIF23, GLIS2, PGM2L1, BTBD7, KATNB1, USP31, SRSF8, CNOT1, BZW2, B3GALT2, EEF1A1, AURKB, BTG2, ATXN2, CCR5, FBLIM1, PRKAB1, VWA8, THUMPD3, PTPN11, SEC14L1, SOD2, CD99L2, ASRGL1, EMCN, ZXDB, TANC2, OGFR, ABCD3, NFKBIZ, GNG12, MXD4, CDC45, BTF3L4, UNC5B, LRRC17, AJUBA, CARD10, RNF114, UBR5, ELK3, PCDH9, LACTB, SSB, RPS10, CGNL1, RAD52, TMX1, NEDD1, MTCP1, ZYG11A, WDR43, IL17RE, RPL31, IGF1R, MYG1, DPYSL3, RETREG2, GPANK1, RNASEH2A, GPBP1, GTF3C2, CABIN1, GNB5, TTLL5, TOP2A, CEACAM3, PDE6D, PTX3, ARHGAP29, RRAGC, HMGA2, PCDHB5, SPSB3, EPB41L5, DNAJC16, SLC26A2, BAG6, GPALPP1, HSPA1A, CDC20, NCKAP1, KAT2B, EPOR, CYP1A1, ZBTB8A, KCTD10, PRRX1, TOX2, INF2, LSM11, RAB15, FILIP1, TSNARE1, POLR1F, GMCL1, PSRC1, LPCAT2, ANKRD50, FYTTD1, TMX4, OPN3, PTPRF, LMO7, AHNAK2, ARL16, ZNF638, CPEB2, SEMA3C, MGARP, SH3D19, RNASEH1, GAP43, BPNT2, NCOR1, GLMP, HMMR, RGS9BP, RGS5, PNMA2, KIF3C, RASSF2, PDLIM3, CPT2, TNS3, PLEKHG1, KIF1B, DDX11, BABAM2, CDC42BPA, MN1, SOX18, NPM1, SUPT16H, ZNRF1, SLC25A15, BTD, IPO5, TSHZ1, USP7, ROR1, SPP1, SMN1, SH3BP4, TLK2, BRD3, ATP2B4, SP100, MAOA, PFAS, SLC2A10, CETN2, RHOBTB3, TRIP12, EIF4G2, TMEM237, CREBL2, MMAB, NMB, SMG1, CTBP2, YIF1B, ZNF532, SORBS2, RPS9, WDR54, NUDT5, R3HCC1, ZMAT3, SPAG5, CYTL1, EXOSC6, ATMIN, FZD4, CCDC92, TFAP2A, SLC44A1, CTNNBL1, CLCN4, PPM1K, GRINA, VDAC3, ENOSF1, PCBP4, TAMM41, COL1A2, UBE2D2, NT5E, STIM1, BLZF1, RPL13A, LYVE1, TNKS, C1orf198, SP1, NCR3, ALDH6A1, USF2, AKR1C1, FAM89B, SRPRA, MSRB3, ELAPOR2, PANK3, MTPN, ZDHHC3, DKK2, IQCF3, SOAT1, RNF149, RPL4, KRT82, MEST, MCC, HDLBP, COL5A1, SRSF10, ING4, SRI, HECTD1, CBX5, TIPARP, IDO1, CASP4, LMNB1, CBL, AIF1L, TUBB, CDK14, GAS2L3, TMT1A, CNBD2, HNRNPC, THEM4, NEK2, NPHP3, LMNB2, CEBPZ, SLC12A4, MICAL2, ZNF260, PSMA3, EML1, ARHGEF6, MYO5C, EFHC1, ALAD, EML4, BKGD, ZNF561, CASP2, CTBP1, DCBLD2, C3orf49, DDAH2, NAA16, NAA40, NF2, ZWILCH, USP15, GASK1B, KIF20A, TWF1, UBR7, ENSA, EPHX4, IFNB1, FLACC1, GPR161, CHDH, RPS6KC1, NECAP2, CCL14, APPL2, ALG6, H2AZ2, MAP3K12, TMED4, NDUFA5, PREPL, PPP5C, ARHGAP19, CYB5R3, DDX5, CLCN3, BBS9, KCTD15, MTUS1, SMARCA5, YES1, PTPN2, PDE4B, PPP6C, HMOX1, FOCAD, TINF2, RAPH1, TNFRSF14, GPNMB, AUH, ERMP1, MGAT5, PHLDA1, PPP2R5E, KLF4, NNT, UBASH3B, TBL1XR1, MAP3K15, NUF2, ATAD2, OXCT1, JAK2, GJA5, BIRC3, NHSL1, PTPA, PLPBP, AGRN, DHFR, LIMS3, RAPGEF5, TAF12, FLRT2, NRBP1, KLK4, PRRC2C, CFAP126, HIPK1, ITGB5, FN1, KDELR3, CARHSP1, FAAP100, CALM1, NDFIP1, MBNL1, DDHD2, PREX1, CXCR4, CEP63, KRR1, NFE2L3, BRAP, ABCC10, USP53, NMT2, R3HDM2, HS2ST1, ISG20L2, SEC62, CDCA8, ATP2C1, ATP2B1, RHBDD3, MLXIP, AGTRAP, HEMK1, ITSN1, GUF1, LMCD1, TSN, OXTR, FAF2, PTBP3, SLC1A3, PIGL, OBP2B, H2AC14, CCDC178, ERCC2, ITGBL1, MAD2L1BP, KIF11, TMEM123, UACA, IGL, GLTP, HELZ, SPTSSA, AACS, PEG10, GPR4, LXN, DCLK1, B4GALT6, PIP4K2B, RPL15, CYB5R4, TIMM21, TWIST1, CSNK1E, CRLS1, CLIC3, XPR1, C12orf56, G3BP1, PPIF, AURKC, NAAA, PPP3CB, CNTNAP3, PLA1A, LOX, RECQL5, POC1B, NFATC2IP, POGLUT2, PPP6R3, C1GALT1, PRKACB, GINS4, EPAS1, DNASE1, CEBPB, HNRNPDL, SCD5, RICTOR, EGR1, FAM219B, SMAD2, GIPC2, CCDC25, CTTN, CAPN5, GET1, PRPF31, HAPLN1, DLGAP5, UEVLD, TNIK, CRYZL1, BTN3A1, RUNX1T1, BAZ1A, CENPI, PXMP4, SORT1, DHTKD1, RIPK1, UQCRB, PINK1, BTG3, IL16, FTSJ1, SYTL3, LEPR, ABTB2, BRSK1, HGSNAT, DPH5, WASF3, MDFIC, CYP4X1, KIF9, DVL1, SIM2, DLL3, TCFL5, FH, CD55, PARVG, RASL11B, ZNF148, RSBN1, HUS1B, RNF144A, CD164, RHBDF2, TSPYL4, CD93, GRIN2C, CHST1, NRROS, AOPEP, JCAD, VIRMA, SERPINB13, ZNF200, ARHGEF12, KIRREL1, NCAPD3, POLR1B, B3GALNT1, RPS29, NUDT3, NFIB, BMAL1, RBBP9, BIRC5, FMNL3, ANP32A, PSME3IP1, JAG2, PARPBP, NFIC, PDGFC, PKD1, MUC5AC, CTSB, FASTK, ABCC4, FAABTP, NSG1, UFL1, SLC3A1, STK38L, C8orf74, SACS, GALNT10, TCF4, DOCK5, EEF2K, TCEA3, ZKSCAN1, ZDHHC21, TADA3, SH3YL1, CDCA7L, CLDN5, MYH10, CPD, ALDH7A1, PKP4, TPCN1, LTBP2, NRGN, PCBD2, MAP3K20, CAPRIN2, ADARB1, DIXDC1, ELF2, PLEKHM1, GATD3, SLC24A4, LEMD1, IQGAP3, ALG9, CTSV, SCARA3, PHF21A, ITPR2, TNFSF4, RPS23, AIFM2, RAB22A, DUSP22, IRS1, FOXN1, ALKBH7, YPEL2, PTMS, MNX1, PTPN4, CDC6, IFT80, BCAT2, MYBL2, MIMS2, SCD, DNAJC21, PML, ITGA6, ZBTB7A, APBB2, ARHGAP8, TMEFF2, PLD1, ERLIN2, NYNRIN, LYSMD2, LBH, GCFC2, LAPTM4B, INPP5A, TMEM204, ZFP62, VAPB, LANCL2, POLDIP2, LSM4, MKI67, HMG20B, DCPS, GRSF1, KLF12, HYCC1, SDAD1, KAT8, PEX5, DEPDC1, RNF19B, CCDC68, LDB2, ATP6V1B2, DIPK2B, SNCAIP, KANK2, PABPC4, KIT, CCHCR1, SCMH1, H1-0, ZNF91, KLRD1, KLF2, RAB3GAP1, ARL5A, JADE2, COQ10B, HAPSTR1, ZDHHC12, PIK3CB, B2M, XPOT, RGMB, ARHGAP24, RPL28, TPGS2, IKZF1, MAP1B, ZNF875, ULK4, FBXO11, MCEE, POSTN, GABBR2, MYCBP, CTNNBIP1, PTP4A2, CMTM4, JARID2, HNF4A, ZMIZ1, METTL1, IFNAR1, CCM2L, SHROOM2, MAML3, GRPEL2, STK32B, PANK2, FAM76B, ITPKB, SOX17, COBLL1, SMCO4, CEACAM1, JAG1, AP1S2, KLHL13, HPSE, MACF1, TRAM2, TDP1, ABHD5, RPL17, EHD2, SSH2, NTPCR, CNDP2, MAP3K4, PARP4, EXOC5, RFLNB, PXK, PRKAR2A, GPSM2, RBM4B, MACROH2A1, ST7, OARD1, NES, RGS4, NPEPPS, TXNRD2, CACNA1I, DAPK3, DGKZ, SLC25A29, PRKCA, SLC7A6, KLHL20, DAPK1, DICER1, G2E3, TM9SF3, ALDH1A3, GNG7, DCHS1, CXCL8, ABHD2, CMTM3, SNRPN, FNDC3A, FARSA, DNAJC1, PREX2, TMC6, CAT, KLHL5, ZBTB40, PVR, CAPZA1, STOM, THOC5, RBM14, RFC5, CPSF1, MAPK8IP2, YKT6, FOXM1, CCNB1, THBS2, ARPC1A, FAR1, FARP1, ABCC12, PRKDC, DGUOK, FOSL1, SLC35A3, DHX36, SLC44A2, DNPH1, HSPA1B, ELMO1, KRTAP4-7, RARA, HACD2, CXXC5, ARMCX1, VWA5A, CXCL16, TLNRD1, TMCC3, MTERF2, TPR, D2HGDH, DYNC2I2, DAAM1, USP28, PRUNE2, VKORC1L1, NUTF2, E2F7, MAB21L2, ATRN, BCAT1, B4GALT5, TBC1D16, PLA2G4A, BCL2L11, USP4, MCM4, MCTP1, PDLIM5, CRTAP, TCF3, SPC25, NR5A2, PIGP, ITGAV, EMC1, PKIA, ARL5B, MTCH2, ZFP90, FANCI, APOLD1, IMPACT, KLHL27, HEATR1, EIF4EBP2, CCNL1, FGD4, MPRIP, SAT1, PCYT2, SOS2, TIA1, FNBP1, HRH3, CDR2, MAPKAP1, SPOCD1, METTL9, RAB27A, SFXN1, ITGA4, SELENOO, F2RL2, UBA5, FAM168A, SEL1L, DSEL, SRPK1, SYNRG, GAMT, CBR4, PAPPA, MGAT4A, FYN, GM2A, SSR1, SF3A1, SGSM3, CRIPT, BCR, CNIH1, AMIGO2, RPS6KA2, FAHD2A, RLIM, HSDL2, ACTR2, TAF9B, RAB8B, TMEM164, CDKN3, B3GNT2, HIVEP1, PMEPA1, STRADB, CEP78, CNTNAP3B

Column: 1471-2164-10-252-S2.xls-Sheet1-TABLE_S2_Gene_expression_changes_in_T_cruzi-infected_HFF_24_hr
Caption: muscle cells (VSMC), human microvascular endothelial cells (HMVEC) and human foreskin fibroblasts (HFF) at **2**  Additional file 2Table S2 – Gene expression changes in T. cruzi-infected HFF 24 hr. Gene expression changes occurring in human foreskin fibroblasts 24 hours after infection with T. cruzi. The data shown corresponds to probes for transcripts showing an intensity increase or reduction of 2-fold or greater (p < 0.01) with respect to their matched controls according to the analysis with Rosetta Resolver Biosoftware 7.0  Click here for file
Genes (1918): HS3ST3B1, LRCH3, KNSTRN, GPSM2, RIPK1, XPNPEP3, PSPH, OTUD1, ACTR3B, DHFR, CFHR1, NUSAP1, FNDC3A, NXPE3, NAV3, FRA10AC1, MTCP1, MTMR2, BNC2, MXD4, SLC24A1, ENC1, FAM216A, NECAB1, FAM114A1, AVPI1, ZMYM6, MYL6B, ODC1, CEACAM1, RFFL, GRK2, TAF9B, AP4S1, COP1, DPH5, MSRB1, PLCD3, ASTN2, NR2F2, RPS23, CAT, MTNAP1, THBD, RNF41, PIK3CB, CENPK, ZNF286A, TMEM158, RSAD2, NCEH1, SESTD1, TRO, CCDC25, RIT1, ZFR, MAP3K3, SPAG16, PLAAT4, LMO2, DLG1, IFT81, C6orf62, PI4K2B, TAPBP, FZD2, MTMR10, CCL3, YEATS2, ITPRIP, TOP2A, CFHR2, ACOT13, TBX15, GAS1, MAPK14, GTPBP2, SLC16A4, FAM219B, SNX11, SELENOI, KIF15, CSRNP1, PHF19, ERMARD, OTUB1, SASS6, YBEY, SLC39A14, SLC6A9, UBR3, SAXO6, SLC16A6, SERPING1, CLIC1, MKI67, PPFIBP2, IKBKE, HOXA13, STON1, ATP9B, DYNC1H1, IFI44L, FARSB, ARL3, CCPG1, MKNK2, C21orf91, SPIN3, MEGF6, PSMA2, SMAD7, TSLIG3C, ENY2, MRPS14, KATNAL1, PANX1, RIGI, DUSP5, DNM3, TIGD1, NAPA, PLOD2, ANGPTL1, NFKBIA, CCL13, SMC4, KCTD10, TAP2, RNF14, ASNS, KIAA1217, SLC9D1, PREPL, BBS7, RGMB, ZSCAN10, PFKFB4, ACP6, SSX2IP, PDE5A, RARS2, CYTH3, NDE1, SHE, KLF12, ABL2, CES2, TMEM171, IDO1, ZBED3, NUDT16L1, TOX, APOLD1, RAB4A, PPY, BTN2A1, RAD51C, CHML, GATA6, TCL1A, BTN3A2, UCKL1, TRIP13, UNC93B1, DRAM2, C5orf24, ID3, SPAG9, TCF3, YPEL3, SBF2, CDK19, SHPRH, NDC80, CIBAR1, CCDC86, BTBD7, MRTFB, ENTREP3, TFDP2, CCL8, MT1M, ZNF718, GNB1, INHBE, VAMP5, TMEM62, NFIA, ATF5, ZNF436, NTRK3, CYP2R1, MMUT, SLC2A5, ITSN1, CASP2, CEP55, ANKRD39, TPI1, GRIN2C, SPSB3, GALNT17, TTLL1, BMERB1, CEP112, AK4, CLCN3, SLC25A16, CEP57, RALGDS, HERC5, NEK2, SELENOP, SMC6, MYOCD, R3HCC1, USP30, PTGIS, TULP4, HCN1, GPBP1, RAB40C, TMEM11, ZFYVE26, PGAP4, RBM4B, GLRB, DSEL, FAM217B, KCNQ5, KIAA1755, TMEM106A, TM6SF1, ACVR2A, MAP2K6, FBXW2, RAB3GAP1, PATJ, COMMD3, MAP2K3, EREG, MDP1, ATXN3, SCN9A, OTUD4, PIMREG, NME3, DHX58, PIP4K2B, ZCRB1, HIP1R, LZIC, PRICKLE1, KBTBD6, SMARCA5, STAT1, LYPLAL1, SAP130, ADAMTS5, N4BP1, ITGA5, ZBTB26, XPOT, STX10, JRKL, RBBP9, LIPA, MGAT3, BCL2L13, HOXA10, CTSC, TMEM131L, LGALS9, ANKRD50, ERBIN, PLA2G4C, ZFYVE1, ATP11A, PPIF, ZNF614, DENND4C, C8orf74, STX2, USP18, RUBCN, LGMN, UPF3A, TEF, PAFAH1B1, ZNF775, LZTFL1, BBS9, BCL6, MTCL3, TRIM22, RPL37, KRT34, TRIO, TRAPPC2, WNT6, NUDT12, HMMR, ERI1, FOXRED1, HSD17B4, CKAP4, CDKN3, HES4, IFNAR1, FMR1, C1orf53, IL6, TMX1, PRKAB2, ZFYVE21, TSHZ1, RAB24, ZBTB44, ITGB2, KCNJ5, TMTC4, YRDC, ARL5B, ETFDH, PREP, GPR180, RPS6KC1, ZBTB40, ZNF559, PIGP, SLAMF9, GNB1L, FNBP1, TTC8, KRT19, GMDS, COQ3, ANKIB1, WIPF2, NMT2, CKAP2L, RFXAP, UAP1L1, FKTN, TIMM21, PIK3R2, ATP10A, B4GALT1, NR1H3, MAMLD1, SIK2, CELSR1, MICB, PIK3IP1, SIM2, PPP2R5A, CBR4, SOS2, PCBP4, IL11, TFB1M, INVS, APPL2, ATF6, ICAM3, ZNF23, IL7, ZCCHC24, PARP14, SCLT1, IFIT2, FZD5, TMEM54, CFAP100, RSPO3, TM2D1, EIF4E2, SERP2, TLNRD1, NECAB3, PATL1, LRRC37A, PCDH18, BLTP3A, UBA7, CLEC2B, PSRC1, GSTA4, CCDC74B, ISOC2, ATP5MG, RPL27A, GSDMD, ASAH2B, P3H2, RSBN1L, NRP2, ZMAT3, CACNB2, SNX1, LRRC8E, CCDC92, SHOX, ALAD, KLK4, UFL1, PSMB8, INF2, C1S, NDRG3, MTCL1, RET, ZNFX1, ARID5A, EXOSC9, TNFRSF21, EFCAB11, TBC1D17, SP110, RECK, PRRT3, NUDT1, PHF11, EPHA2, PRPF3, BATF2, CXorf38, HLA-F, STARD4, MCEE, ABHD2, ARB2A, UBR5, RUNX1T1, CCSAP, CABIN1, ZKSCAN1, ISCA2, REEP2, BAZ1A, SRMS, ALKBH3, SNTB2, FEZ1, PYHIN1, CH25H, SAAL1, UQCRB, SMARCA4, B2M, SYNPO2, CEP85L, SAMD9, KCMF1, DET1, AR, NR2C2AP, PARP12, FAM110B, MAN1A2, FAABTP, ARHGEF12, FGFR1, APOL6, SLC2A3, NCR3, PSMA4, SPSB1, CCNF, CLUL1, CETN3, CYTH1, POMZP3, STAU2, LPGAT1, ENOSF1, COX15, PIAS2, IL12A, ASH1L, TP53I3, UBAC1, ADGRG5, ZDHHC12, TLN2, ATOSA, TMEM80, CUL3, RPL35, BAMBI, CST5, VWA8, PGM5, DCP1A, PCID2, ELMOD2, PLA2R1, MTFR1, SLC18B1, GMPPB, FOXF2, CXCL12, GCSH, ASB13, C3orf38, CENPV, STAT2, MAPKAP1, GBP4, DSCC1, TRAK1, OGDH, TMEM63A, RNF103, TMEM42, GBP2, SEPHS1, SNAPC5, PML, PARN, ARPC1A, COX11, EML5, H2AC13, HMG20B, PPP1R3C, GPATCH3, SACK1D, NUTF2, MLLT11, LRRN3, MZF1, FUS, CDC20, RBM12, DALRD3, ALG6, SPATC1L, FBLIM1, MTO1, CD164, PLAUR, BHLHE40, SAC3D1, NAGK, FAM171B, PARP8, CDH3, TDRD7, DECR1, CIT, TFIP11, PAX3, PLA2G12A, IFITM1, PCYOX1, CYP3A5, RPS15A, SMAD6, FGF5, CCDC186, BLTP1, KMT5A, CCDC40, SMCHD1, ABTB2, GLT8D1, USE1, DIXDC1, CD274, NUP62, LNPEP, TIAL1, MPHOSPH9, KLF2, CSDE1, MAP1A, ZBTB43, OAF, TCTN1, DNAJC21, ATP23, KLHDC2, NTHL1, ZNF750, PPOX, PLSCR1, CASK, CENATAC, GPHN, FAXDC2, GUF1, RPUSD3, HTATIP2, NUDT11, APH1B, CERS5, SAT1, MAFF, FAF2, KSR1, ALDH3A2, KNL1, ZBTB7A, SSPN, DEPDC1, TNFSF18, MYD88, RUNX2, JADE2, MRPL30, SNX8, CHRND, DEFB125, FBXO6, RCC1L, ACTMAP, CFL2, PRPSAP2, NLRP14, AKR1B1, CRYZL1, PXMP2, RTP4, HMGB3, TTK, GLMP, CCNL1, IFT74, TRPC1, TRMT5, SVBP, CYP1A2, MGMT, GAS2L1, MTF2, SIRT5, DENND10, PSMD11, NCAPD2, ASIC5, KLHL36, GNPDA2, GNB4, OPA1, SH3YL1, MORN4, ARMCX4, HPSE, SCAMP1, CNNM2, MTERF4, APH1A, RNF144B, ACTL7A, SQSTM1, RFC3, G2E3, IRF2, P2RY4, TBL1XR1, ZNF235, HCFC1R1, TSKU, PDCD1LG2, TM4SF1, SCARB2, MT2A, RHOD, RNF141, HSDL2, MCUB, ADGRA3, CD55, SLFN12, ABAT, SGSM2, GALNT18, MOCS2, OASL, LRRC37A2, ZER1, AGPAT3, ALKBH2, TMEM64, ORC5, MIB1, MIF4GD, POSTN, CSF1, PKP4, BMAL2, UXS1, GBP3, ARMCX1, AGXT, MED16, VAMP1, ACO1, CXCL16, PSIP1, COQ10B, CCDC34, DMXL1, EHBP1, CFH, RMP64, ALKBH7, PRR11, TNRC6B, SEMA4F, SIM1, SKIL, IMPACT, WNT2, DCN, CTBP1, APPL1, NLRP1, TCEA2, KCTD18, TBXA2R, SYT15, HMGN4, PBK, RWDD2B, EHD3, OSBPL10, PSME2, DDAH2, SLC2A13, ZNF232, TRIM25, NMI, TTLL5, STX3, DYNC2I2, LMOD1, LYRM7, DNASE1, NUF2, TANC2, PLAAT2, CEP63, GPR137B, NDUFS1, NPRL2, HSPA1B, GTPBP1, SGO2, CRIPT, PODXL, CD276, PPM1M, SOCS6, SEL1L, TLK2, BIVM, ZMAT5, DHX37, PRAG1, OXNAD1, MX1, MRC2, GRINA, ADA, RASA3, LARP1B, VAMP4, CARHSP1, TAP1, MAP3K4, ATG2B, KLHL5, PNO1, R3HDM2, SYNJ2BP, FBXL16, TMEM39B, SH3BP5, DTX3L, RPS6KA2, SEC16B, MSH5, SPP1, HECTD1, PTN, RIC1, ADISSP, EFHC1, KIF23, GFI1, MRPL3, EIF4EBP2, IRF9, HRH3, KIF2A, SAMD9L, RUFY3, CARD6, GPNMB, KDM1A, CLDN23, HLA-B, SPRY2, HOXA11, BAIAP2L1, SLC66A3, SST, STC2, SCRN3, ETFRF1, ELP4, CACNB3, CERK, KAT8, MOV10, ZNF600, PNMA1, DNAJC18, LHX9, DYNC1I2, FBXO4, ICA1, DIPK1B, BTN3A3, FAM114A2, IER2, EIF1AY, SSR1, CDKN1B, PLA2G4A, ARID2, TBL1X, GEMIN8, SQOR, PLAG1, ARL9, BCAT2, MOSPD1, ULK2, SACS, RMDN1, CBY1, TRIM21, SLC35C1, ANKLE1, GTF2B, PHACTR4, GLRX, C7orf57, ZCCHC2, TMEM237, FGF1, TBC1D12, DNAJA1, C3orf52, NT5C3B, FAM8A1, PKNOX1, ZSWIM7, KIF2C, ANKH, CASP6, ITPR3, RAB3B, PIGX, OAS3, PPP2R5D, PLXNC1, POLD4, MPHOSPH8, ARHGAP22, VPS4A, RNF149, SNAI2, TXNRD3, FUT1, POLR1D, ABCC4, TTC12, AURKC, PRXL2B, UBE4B, SNX30, USP12, PTPN21, GDF15, ARHGEF6, MAP3K20, PDGFA, PIAS3, ICAM1, FAM234B, FARP1, RCAN2, PFKP, SPA17, CDCA2, PRADC1, SMTN, RPL22, UBE2L6, DZIP3, GIT2, DPH6, PPM1K, IFIH1, MAD2L2, ZNF148, MED25, MACO1, STC1, SLC25A12, MTHFS, BIRC5, MLKL, ZNF710, HNF4A, ARRDC4, CPM, CLIP3, DNAJB9, NFATC4, GALNT12, CCDC124, BRIP1, GSTCD, C17orf58, CDC25C, TEAD2, SAR1A, CAMK2D, SLC26A2, THEMIS2, AIM2, EMX2, MSI2, NADK2, POPDC1, SUPT20H, NTNG2, MEST, ALDH1B1, TNFSF13B, ANGPTL2, RNASEH1, CCNB2, RAB43, SEC62, NSMCE1, SH2D1A, SRSF11, FAHD2A, CDH11, SLC60A1, PIR, GIN1, CXCL1, CACNA1I, AKTIP, RAVER1, EPOR, CHST5, DLL1, TARS3, PIGW, HLA-A, C3orf49, THYN1, EIF3L, ADAP1, C15orf40, ANKFY1, GAMT, CLDN11, KIF3A, TXN2, SETMAR, CTSS, CEP44, KLHL7, BRSK1, SCML1, GTF3C3, DIDO1, SLC39A8, SHOX2, TMEM267, SCPEP1, NKX3-1, KLF4, EEIG2, NUDT5, GREM1, VMP1, LGALS3BP, RMND1, LAMA1, CCDC117, TACC3, SH2D5, MT4, NBEA, ZNRF1, LEMD1, THAP4, CMTR1, POLDIP2, BATF3, APOL1, FAAH2, SPOPL, ICE2, CC2D2A, BZW2, ASPHD2, NAA10, CASP4, KMT5B, OIP5, LGALS8, ABHD10, GRIA1, TSNARE1, CDC50B, WSB1, VWA5A, DTYMK, FAR1, MRPS10, CHGB, OAZ1, ANKRD37, YES1, GON7, B4GALT5, CREBL2, S100A7A, GSTZ1, PPP1R15A, ELF1, RPGRIP1L, POLB, VEPH1, USP28, MPDZ, BLOC1S3, ISG20, BAG1, NUBPL, SRSF8, CFB, CTTN, NVL, ZSCAN18, RECQL5, ABITRAM, SOAT1, ANP32A, ACSM5, UBL3, GNB5, KIAA0040, CDC16, CABYR, CD38, KIF1C, GOLGA1, LUC7L2, SNAP23, ISG15, SSBP2, PGM1, NASP, PBX1, LANCL2, SLC12A4, PPP1R35, G3BP1, PLET1, TMEM106C, ASB1, MAP3K7, KLHL23, APOBEC2, NAP1L1, TCF7L2, CNBD2, FEM1C, PCGF5, PPCDC, H3-3A, MRPL48, TTC3, JAK2, BAG4, HADH, MTMR11, KLHL27, TMEM51, RRBP1, MCL1, SLC71A1, EIPR1, TRIM26, LETMD1, IQGAP3, TNFRSF10D, AK5, PDP2, SAMD10, GID8, SERPINB9, FGF2, SMARCD3, NECTIN2, PDZD2, LEPROT, STXBP4, ETV7, CXCL8, SMCO4, RAB20, RNF150, CFLAR, PARP9, PPP4R2, SIRT6, RAB40B, NADK, EBF1, CASP7, SOD2, RICTOR, SWI5, FECH, IFIT3, ADAR, STN1, SAMD5, ANAPC16, DST, SLC31A2, ZNF107, IRAG2, PSMB10, LAMC1, TMEM117, VSIR, TULP3, GJC1, PPIP5K2, FAM86B1, CYB5D2, MAB21L1, ARL14EP, IL7R, RPL15, RNPC3, KLHDC1, CDC42BPA, SPACA9, DTD2, TUBE1, TNFSF10, POLR1H, APOL3, LYSMD2, IFI27, FMO4, ATPAF1, HAPSTR1, NRBP1, CAB39L, IMMP1L, HNRNPA0, NUB1, DENND2D, FAM120B, IFT52, CNDP2, ACY1, IRAK1BP1, SPSB2, TRIM23, CYS1, FKBP1B, IL17RE, S1PR2, NBN, C1orf50, TMEM47, RRP12, SPHK1, GMPR, BATF, RAD17, PRIMPOL, OPTN, ICAM2, KLHL24, PEX5, PARP4, EVI5, AFG3L2, MMP14, TRIM2, NDUFAF7, HK2, GLS, RAB3C, CENPF, GUCY1B1, ZC3HAV1, CXCL11, RP2, PELO, GLTP, STAT6, ERAP2, MMP11, ZMYND11, PTPN11, LY6E, DCAKD, CDCA8, CALHM6, MOB3C, POC1A, FST, CCNG2, ODF2, CPT2, NR4A3, PAK1, PDHA1, MSX1, CTNNBL1, SMAD2, AKAP13, PDK3, GLIS1, TRADD, OSGEPL1, AMT, RHOB, BUB1, CDK20, UNK, NT5C3A, NDFIP1, SHC1, FNBP1L, JADE1, SLC7A11, CCNYL1, ZFHX3, ATF3, TAF12, KLHL11, FZD4, NDUFA3, UACA, CIART, ARHGAP29, DDHD2, TCEA3, TOMM34, ACOX1, ZNF688, COL3A1, TSPAN13, DCXR, DYNC2LI1, RAB8B, CENPW, GPRASP2, TREX1, THOC5, GALNT3, IRAG1, MRPS16, XPA, MAP7D3, VMA22, CIZ1, TFPI2, BUB1B, FITM2, TMEM168, ZNF682, CENPE, TRA, C17orf75, CIRBP, CD68, ZFAND2B, PNPT1, CFAP300, HBS1L, DLGAP5, COXFA4L3, NUDT3, JMY, UFSP2, TMEM50A, ZNF25, KANK2, TRAK2, CLMP, SLC25A41, PTGR3, HNMT, AGRN, EPHB4, MAP2, CNP, ITGBL1, ELP2, TMCC1, MDK, CMTM4, PPP2R2A, BST2, TADA3, CDCA3, SYTL3, CLEC3B, H2AZ2, EMP2, HNRNPDL, ALG14, EZH1, TNRC6C, DAAM1, RFX5, BACC1, PTGIR, PPP4R3B, LAMTOR3, USP46, UBR7, KIFC1, ELMO2, PANK2, RBMX, GPATCH11, SECTM1, PDZD8, STING1, ZSCAN9, PRKACB, PRKCA, KIF5C, BBX, CENPA, PGF, PRKD2, GPD2, MYO3B, PCNT, LMCD1, OSR2, CHAC2, ZFAND1, SCD5, NR4A2, IPO11, IFITM2, VAPB, TNKS, IFTAP, ZNF652, MBNL1, ADPRS, KCTD7, GOLM1, USP7, PTPN4, SSTR3, NT5DC2, AURKA, SPATA33, RHOBTB1, SPTLC2, HAS2, STIMATE, GALNT11, VGLL3, OGFR, DOK1, TNFAIP3, LMBR1, UBE3D, ZNF439, KIF11, PSMB9, GOT1, IFT46, RMDN2, CUL5, CYREN, LRPAP1, AGTPBP1, ADCY3, IFT38, CCNDBP1, FAM171A1, SLC5A3, RCOR3, SLC38A4, CFAP68, POLH, DMXL2, MORN2, TFB2M, SNRPG, TMEM17, MAP9, NCF2, TMEM14A, KIF20A, ARHGAP27, NBPF3, MMAB, TNNT1, IFT80, AKR7A3, EPHB3, SLFN5, UNKL, FBXL2, IKZF1, BDKRB1, RCN2, ETAA1, CLCC1, ACOX2, CDK14, HOOK2, PDE6D, CASD1, PLGRKT, USP15, PGAM1, TCFL5, MAP2K1, CDK15, AMZ2, NFYB, PPP3CA, CINP, PELI2, ASMTL, SPIN2B, RNF213, LXN, CUL1, GINS2, FAM89A, TFAP2A, PLG, TRIM14, HS3ST3A1, IGF1R, CASP1, PPP6R3, RAB30, QKI, B3GALNT1, RNF114, ADIG, GCLC, MOB3A, HERC6, METTL21A, IFI44, CEP68, YPEL2, CALR, BMP2K, FABP6, RFLNB, ACAA2, TMEM141, FHL1, EHD4, AGGF1, DTNB, YTHDC2, AUH, WASHC4, STYXL1, RAB29, CCND3, PDLIM4, PSEN1, TMBIM1, NUDCD1, PMAIP1, IRAK2, GRAMD1B, SEMA4C, NCOA7, EPSTI1, CNOT7, RHBDF2, HLA-C, CR2, STK38, EIF4B, FAM194C, ENDOD1, IL15, ZNF101, IRF1, PAPPA, TROAP, KAT6B, RHEBL1, IFI30, DPY19L3, RALBP1, ZSCAN21, ASL, EXOC3, SPTBN1, PSD3, PEX10, CPEB2, AKAP12, SLC24A4, NEK8, SPAG5, TOX2, LDLRAD3, RNF19B, NFATC2IP, COG5, NRCAM, CMBL, RBMS2, IFT22, BTC, HACL1, ACSS3, DNAJC1, LAMA2, TRPC6, SNX13, CXCL10, GUCD1, IFT122, NCAPD3, PPP2R5C, RPL10A, BANP, MAX, KIZ, PCBD2, RIN2, KANSL3, MAP3K2, SLC30A5, NT5E, SNX21, C1orf21, TRIM5, HOXA9, ARHGAP19, EDN1, DSP, SULF2, LTA4H, FPGT, RPS29, BLOC1S6, IRF7, PYROXD2, CDKN1C, RASGRP3, SVIP, MTA3, RACGAP1, KIAA0232, C3AR1, MARCHF8, WARS1, FOSL1, PTEN, PRKAR2A, GOPC, CCNB1, SGCD, MASTL, TAMM41, TGFBR1, TRIM56, PLAGL1, IFIT5, CLK2, GNAQ, PSTK, TRAFD1, ATP8B4, TRIM69, LYPD6, SAMHD1, ROGDI, OAS2, ZNF581, SMTNL1, STIM1, STAC, MIS18A, GPALPP1, SLC25A28, PNKD, PRXL2C, FCF1, EEF2K, PARP10, MFSD12, PNPLA4, CCL26, ZYG11B, BLZF1, NDUFA5, SLC46A3, GAP43, BICRAL, METAP2, IL18BP, ZNF568, ASB8, CKB, TTC39C, WNT5A, IMPA2, MFAP5, PKP3, CALHM5, SP100, RBCK1, INTS11, OMA1, MX2, HDGFL3, RAB33B, KRT33A, KIF18A, CUL7, ARHGEF9, SMC3, SERF1A, THEM4, UTS2, MYCBP2, SELENOW, CCL5, ARHGAP28, ASPM, EHBP1L1, PARVG, PCMTD2, MINDY2, HIPK2, RAD50, SSH2, PPM1A, RIMKLB, DUS4L, NDRG4, NLRC5, PEX7, FYTTD1, SIPA1L3, NUDT16, RWDD4, FAM43A, TRANK1, SERGEF, LFNG, RPL35A, ATN1, ZNF623, RRP36, WARS2, CFAP410, ATG5, PIGL, GINS4, APOL2, SKA2, PDGFRA, ANLN, IPO5, THUMPD3, GBP1, RGS20, TMEM174, METTL1, DUS2, PDGFRL, SMDT1, DGLUCY, MACROD2, PGM3, SLC25A51, ITIH4, NCAPH, IFI16, CENPU, RABGGTA, CALM3, PITPNA, FRMD4A, ZBED8L, MED13L, OPN5, H2AC14, SPDL1, GABBR2, NFE2L3, STARD10, PITHD1, APCDD1, IFIT1, IL15RA, PHKB, TEK, TCIRG1, USP4, NAMPT, SH3D19, CCL2, TMEFF2, MRS2, LIX1L, ILRUN, ACSL5, C9orf50, ZCCHC14, HUS1B, APOBEC3F, FBXO3, DDB2, TMEM161A, FAM168A, CCNG1, DNPEP, TRIM38, GCH1, NFKBIZ, TGM2, CBX5, MSRB3, RHOJ, IFI6, NDUFA9, PGK1, SLC25A30, CNN1, SOCS1, RAB27A, PACC1, XRN1, FAXC, DEPDC1B, EIF2AK2, RRAGC, BNIP3, LAP3, IFNB1, NREP, GAL3ST4, AGAP1, EID2B, SHPK, PIP5K1A, TRAPPC2L, PLEKHA4, OARD1, HNRNPC, CEP70, IER5L, APOBEC3G, TBC1D7, TTN, CARD9, AFF3, STEAP1, C1QTNF5, EML1, CCDC13, CD47, PIGB, BRI3BP, CKLF, PDE4C, HJURP, AKAP7, COL1A2, TLR3, LIN52, MLF1, FAM117A, CAMSAP1, XAF1, MAP6, PLK1, DCTN2, SPC25, EAPP, GET1, ETFB, INSR, GPAM, FBXO32, NBPF1, HIRIP3, PMM1, UBE2I, NCOA2, PROCR, GLRX5, CDK2AP2, PUS7, TBC1D24, TENT5A, HLA-G, KCNMA1, VTI1B, PAGR1, FN3K, DPCD, PSMF1, PIP4P2, STAP2, CPT1C, TRIOBP, SLC1A3, EXOSC2, MAGEH1, GTSE1, ALDH6A1, SLC30A1, ZNF561, TNFAIP6, SLC15A3, ITGAE, RPL31, SPATA7, MTERF2, AOPEP, DTNA, BTN3A1, PSMC2, COX18, TAF15, NCBP2, OAS1, C2CD2, BAD, HOMER1, LRP6, CEBPZ, EXOSC4, TDP1, RCAN3, AGBL5, MDFIC, VPS26B, FAM20A, TMEM107, TATDN3, RNH1, DTWD1, SLC18A2, HLA-E, MYO5A, CXXC5, KCNS3, ESM1, PTGS2, CCDC88A, IFI35, B3GNT2, ING2, SMARCA2, H2AC18, ITGA2, SLIT2, HDAC8, PAAF1, CDK18, SERTAD1, PRKAA1, SYDE2, DIS3L, MARCHF2, DDHD1, AQP3, GMPR2, ALKBH6, TMEM140, ITGB3BP, KATNA1, ABI2, IMPDH2, GAS2L3, PACSIN3, SLC12A7, IL16, SLC16A7, TIMM44
